Source: Rummagene, which extracts columns of genes from supplementary tables. Genes are given as human symbols even where the study used another organism, and not in the table's order.

Genes (1463): ACOXL, CIT, PDE1A, MKI67, PLXNA2, RCAN2, TNFAIP8, HEBP1, NRK, MEI4, ANK1, SCUBE2, PDGFC, USP18, FN1, PRKG1, AKNA, LGMN, SNED1, LCNL1, ECM2, MEIKIN, MMRN2, BCL11B, KLF2, EGLN3, CCDC102B, APOD, WFDC1, CRACD, TENT5C, DNTT, MYL4, NDST3, IGFBP2, PROCA1, LST1, TBXAS1, CABP1, MYO1E, GSAP, ANKH, ATP13A3, ATP8B4, FRMD3, CCL19, DAAM1, RGS10, ITGBL1, LRRC8C, HCLS1, PTH2R, LGALS3, RAB27B, CSMD3, CD8A, KIF4A, CORO1A, RGS2, SGTB, NHS, SH3RF2, ANO3, RNASE6, HSPA1A, ELOVL6, CNKSR3, BMP6, SLC22A3, COL4A6, TMEM200A, CYSTM1, LRRN3, NRP1, PKIB, L1CAM, TMTC1, STXBP6, EMB, THRSP, IL2RB, FMNL2, BTK, GHSR, ANLN, SCD, UMAD1, SYNE2, RAB39A, ADAM23, ACSS2, PRKD1, KCTD16, NLRP1, SH2D1A, USP32, TOX3, OTOGL, KIAA1217, BAMBI, FER1L6, TMCC2, GFRA2, TAC1, NTF3, PTAFR, HS3ST4, GPX1, RCAN1, FAS, SLC12A2, COL4A1, XYLT1, TTK, CNMD, BCL11A, DLK1, ADAMTS6, NAV3, SLC6A4, BDKRB2, ARL4A, GRIK4, SYTL2, ASPM, PHLDB3, RUNX2, EGFR, TNFAIP3, WDFY2, ASS1, RBM20, COL5A2, CELF4, SLC24A3, ASAH1, KIRREL3, PRR5L, MDFIC, PDE3A, NLGN1, RETN, P2RX1, VSIG4, CNTNAP5, GJC1, XIRP2, BLVRB, RAPH1, GCA, SLC16A6, PTPRK, CMSS1, CCRL2, BACH2, HS3ST2, LCP1, CALN1, PLCE1, CPEB2, KIAA1671, KANK1, PIK3CD, SH3TC2, CX3CL1, GADD45G, MEOX1, FYB1, LPCAT2, LDB3, LPAR6, COLEC12, UST, SDC1, MX2, IRAG2, AKAP12, KNSTRN, GATA2, PTPN6, DLGAP5, EPHB6, CKAP2L, OGFRL1, EML6, SEMA3A, NRROS, SKAP2, PLPPR1, PFN1, ATP8A1, PLPP1, MAP2, PLAT, LIPE, LTBP1, P2RY1, HMGA2, PCLO, ITGB4, DLG2, SLC8B1, OAS2, GABRG3, CYTIP, HK2, KCNK3, LLGL1, TTC6, CCL21, PLAUR, MARCHF3, ABCA10, MAP3K8, ADAMTS4, HEYL, PCDH18, FUT8, GRIA3, PFKFB2, FOS, GLCCI1, UNC79, PSMB8, TRIM10, JAML, DNMT3A, MKX, CTNNA3, AVEN, DNAH12, MYL2, WDFY4, TCF4, MAN1A1, PEG3, PCDH17, CEBPA, SHPK, DTL, SLAMF1, HSPH1, CDH7, MTMR8, MILR1, HEPH, GRN, ARAP2, DOCK2, RAB13, MGAT4D, RABGEF1, CIITA, EHD4, LRIG3, AIG1, LRRTM3, SHISA9, HMBS, CAVIN2, UNC5D, TMEM154, ST8SIA4, PLXNC1, PANK3, SERPINF1, GPM6A, STAB2, SLCO2A1, FREM2, TNNT3, XPO7, TPX2, ESPL1, COLGALT2, GLIPR1, RFX2, GNPNAT1, ABTB3, DOCK9, VSNL1, CA4, FNDC4, PLEKHG1, LRRC25, IRF8, CFH, BCL6B, CAPN6, GPX3, NUDT1, IL1RAPL1, EPHA5, NAIP, RARRES2, ARL11, TAGAP, ARHGAP45, LONRF3, TEX14, AGTR2, PTGS1, TRPV4, EMP1, CCL5, MRC1, RHBDL3, LVRN, SLC25A37, CD248, NWD2, ARHGAP11A, SLCO3A1, MAOA, BRIP1, TCF7, RAB3A, EYA2, SPOCK1, CDKN2C, PPARG, KIF11, RHOBTB3, PIK3R5, OLFML2B, OPRL1, WAS, COL6A1, BAIAP2L1, AP1B1, APBB1IP, CD8B, RBM47, SBSPON, SORCS1, DNASE1L3, PIR, SCARA5, INSIG1, ARHGAP18, KITLG, NKD1, JPH1, EFCAB13, CD83, OPCML, INSYN2B, CD320, KLF6, CPXM1, ARHGEF28, HUNK, NRAP, FGL1, ITGB2, PPP2R2A, SCAND3, KIF20B, RAC2, LDLRAD4, TLR1, SLC37A2, PTGES, AR, SLITRK5, PRCP, CFD, AEBP1, GNG11, NTN4, ANGPTL5, IFI6, RNF122, COL8A1, SLC45A3, HMGCR, CAMK4, SPIDR, EFEMP1, LRRC4C, AIF1, NRG1, AHNAK, ASTN2, RGS7, NCKAP5, SOX13, SPC24, ABLIM3, KNDC1, PGM5, SPARCL1, ANKLE1, CST3, CDC20, SIPA1L2, LGI1, PLCL2, SLC4A1, ATP2A2, CREM, ROR1, PLA2G4A, ACLY, IGSF10, VRK2, CADM3, PODN, SMC4, TRAF3IP3, FGF12, GPR137B, BIN2, TANC2, CPM, CXCL8, HBM, SNCA, TAGLN, CNTN1, CGNL1, SLIT2, ADGRF5, UPP1, SNPH, KCNJ3, PLTP, BOC, ATP1B2, SLMAP, MAML2, HMOX1, HS3ST5, RNF24, THSD4, TMEM176B, PDE1C, RNF220, JAM2, IGFBP3, FLI1, CD74, IBSP, TRPC4, CDKN3, MOCOS, NMNAT3, CPNE8, CADM1, CLEC11A, STC1, PLEKHH2, ZDHHC2, GSN, RASGRP3, RABAC1, DES, KCNMB4, CYYR1, DUSP26, SCIN, ALDH1A2, FBXL7, P3H2, AMIGO2, TLL1, RELN, SCG5, RUBCNL, P2RY10, ITGA1, NES, CPOX, SYNPR, CD96, SLC24A2, COL9A3, CCDC18, CAMK2D, ATF3, CNTN3, CLIP4, TMOD2, CFAP161, REM1, FCRL3, ANTXR1, ARMCX4, BASP1, ERG, FNBP1L, CSMD2, MTHFD2, CFL1, EFNA5, CADPS, MAMDC2, TSPAN7, RASSF4, SOX6, RIPOR3, PPP1R3A, C3, SYT1, PCSK6, TKT, MFAP2, ARHGAP22, TMEM163, DCUN1D3, CLSPN, COL14A1, SLC12A1, CHST9, CDCA2, CLEC2D, TMEM252, STK4, RNF144B, NLRP3, PLS1, PRKCB, SVEP1, RASGRF2, ADAM15, TMEM178B, PDGFD, IKZF2, CDH10, NUF2, NEBL, SYNM, PREX2, CDNF, PCLAF, NLRC4, IGF2, ASPN, GRIP1, BRCA2, GADD45B, CD80, TSPAN15, UCP1, RNASEH2B, C6, ITGA7, VNN1, PARM1, FBXL13, XRCC4, SIK2, LYST, LYZ, SLCO5A1, PRELP, PDLIM5, TTC9, AACS, SLAMF6, GMFG, DRC3, GXYLT2, NOTCH3, NHSL2, TPM1, ZC3H12C, BUB1B, SATB1, CREB5, RORA, MASP1, CYSLTR1, FAM162B, AURKA, SPRY1, AK5, WWP1, ATF5, TAGLN3, PAPSS2, CYRIB, PSMB9, WASF1, IL1RAPL2, PTGER3, NUPR1, CDKAL1, PLCB4, BRINP3, SDS, CDK1, ST6GALNAC3, CHP2, TIPE1, FLNB, LPL, HAVCR1, CD84, CTSB, FAP, PALMD, HBEGF, EDIL3, ACER3, F8, LPXN, TMEM71, DBX2, KHDRBS3, P4HA3, JAG1, GPRIN3, SMAD6, ISLR, CENPE, PTMA, SLC2A1, TFAM, CHDH, NR2F1, FMN1, FAM3B, NEXMIF, IL12RB2, IL1A, EVI2B, ABLIM1, STOX2, ALDH1A1, VAV1, B4GALT6, CDON, ICOSLG, ITGAL, RGL1, VWA5A, NT5E, PARP14, FGF2, CD226, ST6GAL2, RIGI, SRGAP2, PLXND1, LTBP4, PRC1, CADM2, LEMD3, PCDH7, DUSP6, ANXA3, ADAMTS3, IFI16, TRPS1, ABR, ITGAM, DTX1, SCG3, KCNIP1, RAPGEF5, TRPC3, MYL7, SAMSN1, FRAS1, LDLRAD3, CHODL, SPTLC3, CACNB2, PTGS2, DOCK10, PLD5, FRS3, PPP1R14A, ADRB1, NAPEPLD, KLF14, GLUL, BMX, EHBP1, PEPD, C7, MATK, FNIP2, S100A11, AGT, ECT2, MXRA5, CD44, TOX2, ADCY8, ANKRD33B, PDE3B, COLEC11, TPO, INHBA, SUCNR1, UCP2, EBF1, XPNPEP2, POPDC2, FAM234B, ITPKB, ALCAM, STK17B, FABP3, MBNL2, HMCN1, SAMHD1, DGKG, ENOX2, NNAT, TCF21, PDK4, TNFSF10, ZDHHC14, LRRC7, ASIC2, PRKCH, SLC2A13, EMP3, TMEM88, SLC6A6, SPON1, SCN1A, SLC6A9, NPPA, DRAM1, CD200, PLAGL1, UBASH3B, MME, SUSD4, ARL15, ADGRL1, SHISA2, NCF4, MED12L, SEMA6A, CCDC88C, ASXL3, TUBA4A, ERRFI1, DEF6, RABGAP1L, AHRR, KCND2, ATL1, PODXL, SHANK3, OTOR, NFKB1, CSRP2, NTNG1, EPHB2, PGLYRP4, GJA4, DPP6, EGFLAM, MAP4K1, EFNB2, EIF2AK2, SEMA3D, LTC4S, HS6ST2, FRMD4B, COL12A1, CNTNAP1, IFI30, CD82, SCARB1, MACROD2, CDH19, STAR, SRGAP3, RASSF3, NBEA, FRMPD4, KBTBD8, AMPH, CCDC80, PRXL2A, BTLA, AMMECR1, ANGPTL1, SMIM2, REL, GABRA1, SLC4A4, ATG16L2, PCDH9, ADAMTS5, EHHADH, FBN1, CENPA, CEP126, ADAM12, AMD1, PLK2, CDKN1A, DGAT1, TMEM196, ALOX5AP, CCDC68, FGD2, GPC3, HEY2, CKAP2, RASL11B, EFNB3, ART3, LOX, ARHGEF3, TRIM59, PARP8, SASH3, SHROOM3, NCAPG, RAP1GAP2, IL2RG, CDH11, FECH, TIAM1, FAM124A, PTGIR, ANKRD31, BLK, CFAP69, PLSCR4, TMEM106C, KBTBD11, FNBP1, GRIA1, ISG20, ADARB1, KCNH8, TPSB2, HYAL3, ITGA9, COL4A3, TFEC, OLFM1, HECW2, GJA1, SGCA, ADAMTSL3, ST6GALNAC6, ACTA2, IL23R, GRIN2D, TNFSF13B, C1QA, LRRC71, MEGF6, SEMA5A, STK32A, CDC25B, TMEFF2, SGCD, MERTK, ZNF710, IL6R, EMCN, UROS, TNFSF15, ENC1, ARPC1B, BTG2, ARL4D, KIF15, GAS2L3, GALM, PEAR1, IER2, CPXM2, RIPOR2, CFP, SEMA4A, TRPC1, CRISPLD2, EDNRA, ARSJ, TSPAN5, MGST1, MTHFD1L, PAPLN, SERTAD4, CPE, MYO5A, LIMA1, ASAP2, CA10, DCLK1, KLHL4, TNFRSF21, HEY1, FHOD3, MARCHF8, EGR3, TAFA2, ID2, LAT, HGF, MGAT4A, DDIAS, MMS22L, LMNTD1, LAMB1, MAGEL2, FAT4, ABCA6, RALGPS2, BMP5, PPP3CA, ELN, TMEM266, IL13, LMNB1, TRAF1, MAEA, WDR64, UGCG, ID1, KLB, PLVAP, LURAP1, THY1, MAST1, TRERF1, NABP1, CD2, HMMR, SNAP25, TMEM26, HDAC9, IL1RN, COL27A1, FGF13, KIRREL1, ADRA1A, TPPP3, FBLN1, BMP3, DNAH9, RAB40B, ZNF366, IKZF1, AHR, TRAK2, TOX, TLDC2, SLC9A4, SUV39H1, NMRK2, DDHD1, ANGPT1, KHDRBS2, PF4, ADD2, MPZ, OSGIN1, PIMREG, RYR3, BICC1, DDR2, ABHD18, SAMD3, ROBO4, OSMR, HECTD2, ADAP2, MYOF, NTN1, IFI44L, F3, PDZRN3, DAB2, CTLA4, RASSF9, CCDC148, ZNF469, ZNF385B, DYNC1I1, TTPAL, OSBPL11, IGFBP6, NR4A1, ZNF804A, ETS2, NPPB, SPI1, STS, FASN, ADAMTS9, UNC5C, MOB3B, PHOSPHO1, SLC39A8, CD55, SH3BGRL2, VEGFC, MYO1D, SKAP1, SYBU, SPRN, ERBB3, PEX5L, CHRDL1, ADAMTS20, MYLK3, CD247, CHL1, ENO3, LBR, UPK3A, VOPP1, RDM1, TMEM100, EDARADD, NXN, AP5Z1, TNS3, FLRT3, ACTA1, BCHE, COL21A1, ADAMTS15, MEIS1, NDST4, CAB39L, FLNA, TINAGL1, PRRX1, GPR160, SLC40A1, STAC, MAP2K6, GNA15, CLEC1A, ADAMTS17, PACRG, ERP27, CCDC172, MIPOL1, SCAMP5, CTSW, WIF1, WIPF1, IL20RA, ERC2, SH3BP2, CCDC170, MX1, ID4, ICAM1, GLIS3, RPS6KA1, EPSTI1, SIGLEC11, FAT3, KCNQ3, ELK3, EHD2, PAK1, RNF150, FOXC1, TNIK, MYRIP, PPM1H, CSF2RB, CES5A, MREG, RBPMS, CRHR2, SIRPB2, KCNJ8, FAT2, MGAM2, DPP10, S100A4, NRG3, PLS3, CD109, NOX4, ANKRD29, SLC1A3, RNF144A, CTNNA2, QSOX1, SEPTIN6, ADA, PTPRC, TESPA1, PTN, OLFML2A, EEPD1, SLC7A11, TM4SF18, RHOJ, PIK3R1, ITGB6, LDB2, DOCK8, FBN2, OCIAD2, DSE, DYSF, TMEM176A, ADGRL3, IFRD2, CA12, PI16, FLT1, MATN4, PLP1, CYTH4, CHST11, FLRT2, ERO1A, MBNL3, SMOC1, CDKN2B, SYK, RTL1, SLC16A2, FBLN2, ENTPD1, RAD50, ADAM22, SOX5, ESAM, FABP12, CCSER1, CH25H, RASGRP2, IQCN, KCNAB1, SEMA3E, DMXL2, SCML4, GRIN3A, ACACA, FGF10, CLDN10, TECRL, CACNA1C, TFPI2, SAT1, CDH13, CDH12, RGCC, SERPINI1, MYO1B, NUSAP1, AXL, ANGPT4, TNNI2, MMP28, ADGRG5, ACSL1, KCNB2, SRGN, PDGFRB, H2AZ1, NGFR, ZFHX4, ATP1A2, GPM6B, NDC80, PARPBP, CD3E, CCNF, TNC, CALM3, ADAM19, CD37, TMTC2, SLITRK2, TMEM132C, TNFAIP6, VNN2, MAGI1, LSAMP, KNL1, ROBO2, DCLK3, FAM20A, CCDC88B, BTNL9, FAM227B, DAPP1, MYO16, PRKCQ, KIF18A, PCNA, XCR1, JAK3, EEIG2, ADCY7, ADGRG6, MDFI, CAMK1D, FTL, NFE2L3, TIPE2, RGS18, ARHGEF15, KCNK2, TULP1, CYFIP2, PIP4K2A, OTUD1, IRAG1, PROM1, CYRIA, KCNN2, SGCZ, NTM, AHSP, THBS1, VGLL3, BIRC3, LRFN5, CALM1, IFIT3, PDE4B, NIBAN3, ADAMTS1, KCNMA1, GAS2, NOVA1, JUNB, COTL1, FOSB, TMIGD3, RERG, SYTL3, ACSM1, SH3PXD2B, PI15, WWC1, ABCC9, LRRC8D, HVCN1, TNFSF8, GFPT2, SLC7A7, ISYNA1, SUSD1, LCP2, IL7R, NRP2, NDRG1, ADM, TLR8, ABCA1, PTTG1, HCN1, MYLK, BMP2K, LIX1, PLN, ATF7IP2, HJURP, BIRC5, GIMAP1, MCAM, CDKN2D, IRAK2, UNC93B1, POSTN, MLLT3, PNPLA2, MEIS2, IL16, CPQ, FMNL1, ICOS, UBE2S, PTPRR, BBS9, JUN, TMEM108, PLXDC2, IFITM3, NPL, EPHA7, TBX18, RND1, CTNND2, PLAC8, PLEKHG3, RGS20, TFPI, LAT2, DCC, DNAJC6, CAV1, RCAN3, MIB1, ST8SIA1, TTN, RFTN2, PAMR1, KDR, MXRA8, RASGEF1B, HCK, DUSP5, RGS5, PTPRZ1, CRYBG3, NEXN, NPAS3, NRG2, EPDR1, CDH23, ANGPT2, ABHD5, COL23A1, KIF23, LAMA3, GUCY1B1, GLDN, SGK1, SPARC, LAMA1, CUX2, ANO1, NCALD, PROS1, GPC5, RHOU, AOAH, ANPEP, DLC1, CCN1, PLEK, CASS4, PDE5A, KLF5, PCSK5, LY86, TNXB, TIPE3, SUSD3, KERA, PDLIM3, POU6F2, GPR171, GRB14, CBLB, KIF14, CENPP, FLT3, LAPTM5, MYPN, ARAP3, SLC38A4, ARRDC3, FJX1, PFKFB4, ANKRD55, FYN, CD3G, CD93, CLIC5, BAZ1A, THEMIS2, IER3, PRKAR2B, GPR156, ME2, RBP1, PLBD1, ABCC3, DPP4, QPRT, CXCR4, ST14, CATIP, FCGR1A, P2RY14, ZC3H12B, SORL1, CREG1, PLOD2, SLC51B, DPYSL3, HHLA2, CMKLR1, ADGRV1, SNRK, CASQ2, DAAM2, MYOCD, VCAN, GPR137C, C2CD4B, KIT, SLC14A2, NFKBIA, PTPRJ, PSD3, WASF3, SPAG16, BRINP2, TBC1D10C, PDE8B, FKBP5, GPC6, SLC43A2, SLC7A13, KLHL29, ADAMTSL1, CD53, OSBPL10, TRPM2, AKAP6, LUM, PKHD1L1, ANK3, FMOD, SESN3, SIDT1, RHCG, PCOLCE2, SELPLG, ACTC1, PTPRE, SIX3, MS4A2, ACSS3, DLL1, AGAP2, HS6ST3, ATRNL1, ISM1, ADGRG1, RSPO2, HCST, PFKFB1, SMC2, GRK5, EPHA4, PROX1, ISG15, RGS8, KCNH7, PRTG, DENND1C, BRINP1, SMAD7, P2RY12, MAP1B, RGS7BP, LMOD2, CWC27, CDH5, MPP1, COL6A3, NCAM1, DAPL1
Column: 42003_2023_5132_MOESM5_ESM.xlsx-MAST-genes
Caption: Similar pathways were identified when differential gene expression was analyzed by cluster (Supplementary Data **3**)  Supplementary Data 3

Genes (8): FGF10, FGF2, FGFR1, KDR, FLT1, VEGFA, VEGFC, FLT4
Column: 42003_2023_5132_MOESM5_ESM.xlsx-FGF_VEGF-Gene
Caption: Similar pathways were identified when differential gene expression was analyzed by cluster (Supplementary Data **3**)  Supplementary Data 3

Genes (47): ITGB6, EHD4, EBF2, PDE1A, MB, PDK4, RASL11B, FAM13A, GRIA1, MANBA, MYL4, FHL2, TCF7L2, CCN1, COL3A1, ANGPT1, DCBLD2, ASTN2, PCSK5, COL1A2, BCKDHB, ADIPOQ, MYOM2, EYA4, ADRB1, COL5A2, FLNA, FAT3, TMTC2, PLCB1, PDE3B, CYYR1, PTTG1IP, ACTA1, TPM2, PLK2, HEY2, SOX5, COL1A1, IQGAP2, KCTD16, NIBAN1, CNTN4, NR4A1, MFGE8, HSPA1A, ELN
Column: 42003_2023_5132_MOESM4_ESM.xlsx-CardioManifold_DEG-Unnamed_0
Caption: manifold were associated with response to TGF-beta signaling, external stimuli, and chemicals (Supplementary Data **2**)  Supplementary Data 2

Genes (39): COL12A1, SERTAD4, SGCD, ITGA7, IQGAP2, NCAM1, KERA, RASGEF1B, ELN, CD55, CNTN3, SGCZ, CCN1, KHDRBS2, LIMCH1, BGN, HSPA1A, AEBP1, GPC5, HEY2, CRACD, DDX21, IFI16, RGS6, ABCA1, MATN4, FMOD, UNC5D, FHL2, JUNB, NQO2, ADGRL3, RPL21, ADAMTS17, STK32A, ICAM1, MAP2, NRXN1, OSMR
Column: 42003_2023_5132_MOESM4_ESM.xlsx-FibroblastManifold_DEG-Unnamed_0
Caption: manifold were associated with response to TGF-beta signaling, external stimuli, and chemicals (Supplementary Data **2**)  Supplementary Data 2

Genes (20): ZNF521, POSTN, ELN, VPS26A, EPHA6, HSPA1A, COL14A1, HMCN1, EBF2, CD55, TNXB, CGNL1, VCAN, ADIPOQ, CDH11, SLIT2, IER3, MEIS2, FN1, PIR
Column: 42003_2023_5132_MOESM4_ESM.xlsx-EndotheliaManifold_DEG-Unnamed_0
Caption: manifold were associated with response to TGF-beta signaling, external stimuli, and chemicals (Supplementary Data **2**)  Supplementary Data 2

Genes (53): EGLN3, SLC2A3, RTN4RL1, ANKRD37, BTBD17, SYT16, GDF2, GPR20, SETD6, GRIN3B, ACAN, PGPEP1L, KCNK9, SLC12A3, PDK1, PNCK, PLXDC1, SLCO3A1, KCNIP1, TMEM254, STC2, HS3ST2, MYO18B, HK2, CPNE5, VAT1L, SLC7A8, SLC1A7, PDE4C, NKAIN3, PPP1R3C, CHRDL2, B4GALNT3, ACSM3, CXXC4, NRXN3, KCNB1, IGSF3, VWA5B2, TMEM221, CDH22, BNIP3, USH1G, NTNG2, RELT, GPRIN2, DDIT4, PIPOX, PTPRT, HS6ST2, SLC24A4, BAG2, RGS11
Column: 42003_2023_5132_MOESM3_ESM.xlsx-AAo_ruvs_sigdown-genes
Caption: between biological replicates (samples from the same tissue and condition; >0.88 for AAo and >0.9**1**)  Supplementary Data 1

Genes (44): GBP5, KRT80, HPGDS, ATF3, SYTL2, KLHL14, TRIM36, C1S, ARID5A, KCNK2, KITLG, CCN1, PLPPR1, FLT3, RAC2, RSAD2, FRY, STAC, TRIB1, CR2, RNASE6, DIO2, STEAP4, GREM1, CCN2, MAP3K7CL, DEFB112, STK38L, LGI2, GPRIN3, PTH2R, CSTB, SHISA3, PTGDR, GAB2, HTR7, AMIGO2, HDAC9, AGTR1, GDF7, LBH, EGR3, IL1RN, ADRA1A
Column: 42003_2023_5132_MOESM3_ESM.xlsx-AAo_ruvs_sigup-genes
Caption: between biological replicates (samples from the same tissue and condition; >0.88 for AAo and >0.9**1**)  Supplementary Data 1

Genes (9): UCP1, ADIG, CHI3L1, SDS, CFB, FOXRED2, DIO2, PLIN4, TUBA8
Column: 42003_2023_5132_MOESM3_ESM.xlsx-LV_ruvs_sigdown-genes
Caption: between biological replicates (samples from the same tissue and condition; >0.88 for AAo and >0.9**1**)  Supplementary Data 1

Genes (9): ADAMTS17, MAP2, CRACD, GPC5, SGCZ, UNC5D, CNTN3, SERTAD4, HEY2
Column: 42003_2023_Article_5132.pdf-2-RGS6

Genes (12): COL3A1, HSPA1A, COL1A2, PLK2, MB, ACTA1, COL1A1, COL5A2, FLNA, PLCB1, ADIPOQ, ELN
Column: 42003_2023_Article_5132.pdf-3-TCF7L2

Genes (8): MMRN1, MBP, C1QA, MYH11, HMGB2, CTHRC1, FABP4, RAMP2
Column: 42003_2023_5132_MOESM6_ESM.xlsx-S7_Final_classes-TNNT2
Caption: a ‘pre-mrna’ (i.e., pre-splicing) reference transcriptome, derived from the O. aries NCBI genome assembly **4**  Supplementary Data 4-8

Genes (7): MPZ, PDGFRA, ACTA2, EMCN, CDK1, PPARG, RELN
Column: 42003_2023_5132_MOESM6_ESM.xlsx-S7_Final_classes-TNNC1
Caption: a ‘pre-mrna’ (i.e., pre-splicing) reference transcriptome, derived from the O. aries NCBI genome assembly **4**  Supplementary Data 4-8

Genes (8): PECAM1, NGFR, SLC45A3, HDC, ADIPOQ, TAGLN, NUSAP1, POSTN
Column: 42003_2023_5132_MOESM6_ESM.xlsx-S7_Final_classes-ACTRT3
Caption: a ‘pre-mrna’ (i.e., pre-splicing) reference transcriptome, derived from the O. aries NCBI genome assembly **4**  Supplementary Data 4-8

Genes (8): VIM, CPA3, UBE2C, GFAP, SOX9, PROX1, ADIG, CDH5
Column: 42003_2023_5132_MOESM6_ESM.xlsx-S7_Final_classes-TNNI3
Caption: a ‘pre-mrna’ (i.e., pre-splicing) reference transcriptome, derived from the O. aries NCBI genome assembly **4**  Supplementary Data 4-8

Genes (8): BIRC5, KIT, GAP43, TIE1, FBLN2, SH3GL3, PLIN1, MCAM
Column: 42003_2023_5132_MOESM6_ESM.xlsx-S7_Final_classes-ACTN2
Caption: a ‘pre-mrna’ (i.e., pre-splicing) reference transcriptome, derived from the O. aries NCBI genome assembly **4**  Supplementary Data 4-8

Genes (8): TPX2, GATA2, KCNN3, DCN, TEK, RGS5, PMP22, SCD5
Column: 42003_2023_5132_MOESM6_ESM.xlsx-S7_Final_classes-NKX2-5
Caption: a ‘pre-mrna’ (i.e., pre-splicing) reference transcriptome, derived from the O. aries NCBI genome assembly **4**  Supplementary Data 4-8

Genes (8): THY1, TOP2A, COL1A1, SOX10, CALD1, CA7, PRSS22, HES1
Column: 42003_2023_5132_MOESM6_ESM.xlsx-S7_Final_classes-ENO3
Caption: a ‘pre-mrna’ (i.e., pre-splicing) reference transcriptome, derived from the O. aries NCBI genome assembly **4**  Supplementary Data 4-8

Genes (8): AGPAT2, DTX1, FABP4, CNN1, SOX2, PRSS22, FBLN1, NDC80
Column: 42003_2023_5132_MOESM6_ESM.xlsx-S7_Final_classes-COX6A2
Caption: a ‘pre-mrna’ (i.e., pre-splicing) reference transcriptome, derived from the O. aries NCBI genome assembly **4**  Supplementary Data 4-8

Genes (8): APBA2, HEXIM2, CD74, ASCL1, LUM, EGFL7, DGAT2, CKS2
Column: 42003_2023_5132_MOESM6_ESM.xlsx-S7_Final_classes-RYR2
Caption: a ‘pre-mrna’ (i.e., pre-splicing) reference transcriptome, derived from the O. aries NCBI genome assembly **4**  Supplementary Data 4-8

Genes (8): IL7, NEFH, HRH2, ACSL1, NUF2, TCF21, FLT1, AIF1
Column: 42003_2023_5132_MOESM6_ESM.xlsx-S7_Final_classes-MYO15A
Caption: a ‘pre-mrna’ (i.e., pre-splicing) reference transcriptome, derived from the O. aries NCBI genome assembly **4**  Supplementary Data 4-8

Genes (6): LPIN1, CKS1B, CSF1R, ACTG2, PCSK6, EPAS1
Column: 42003_2023_5132_MOESM6_ESM.xlsx-S7_Final_classes-ATP2A2
Caption: a ‘pre-mrna’ (i.e., pre-splicing) reference transcriptome, derived from the O. aries NCBI genome assembly **4**  Supplementary Data 4-8

Genes (7): CD163, MKI67, COL3A1, ADRA2A, TC2N, DDC, CD248
Column: 42003_2023_5132_MOESM6_ESM.xlsx-S7_Final_classes-NPPA
Caption: a ‘pre-mrna’ (i.e., pre-splicing) reference transcriptome, derived from the O. aries NCBI genome assembly **4**  Supplementary Data 4-8

Genes (8): DGAT1, CD68, CHAT, CKB, VIM, PDPN, TMPO, CD93
Column: 42003_2023_5132_MOESM6_ESM.xlsx-S7_Final_classes-TTN
Caption: a ‘pre-mrna’ (i.e., pre-splicing) reference transcriptome, derived from the O. aries NCBI genome assembly **4**  Supplementary Data 4-8

Genes (8): ELAVL3, CENPF, ADGRF5, SEMA3D, EDNRB, CD74, FABP5, FSTL1
Column: 42003_2023_5132_MOESM6_ESM.xlsx-S7_Final_classes-SMPX
Caption: a ‘pre-mrna’ (i.e., pre-splicing) reference transcriptome, derived from the O. aries NCBI genome assembly **4**  Supplementary Data 4-8

Genes (8): MGP, PARD6G, G0S2, CD163, PHOX2A, KLHL4, TACC2, GSN
Column: 42003_2023_5132_MOESM6_ESM.xlsx-S7_Final_classes-NEXN
Caption: a ‘pre-mrna’ (i.e., pre-splicing) reference transcriptome, derived from the O. aries NCBI genome assembly **4**  Supplementary Data 4-8

Genes (7): RASGRP3, PIMREG, PHOX2B, MYLK, ADRB3, GPM6A, SPARC
Column: 42003_2023_5132_MOESM6_ESM.xlsx-S7_Final_classes-SH3BGR
Caption: a ‘pre-mrna’ (i.e., pre-splicing) reference transcriptome, derived from the O. aries NCBI genome assembly **4**  Supplementary Data 4-8

Genes (7): SMC4, ADGRE1, RGS2, CAV2, MMP2, FGL2, UCP1
Column: 42003_2023_5132_MOESM6_ESM.xlsx-S7_Final_classes-NEBL
Caption: a ‘pre-mrna’ (i.e., pre-splicing) reference transcriptome, derived from the O. aries NCBI genome assembly **4**  Supplementary Data 4-8

Genes (7): PDE1A, LGALS3, CTSC, PDGFRB, SGSM1, ATP5F1B, CCNB2
Column: 42003_2023_5132_MOESM6_ESM.xlsx-S7_Final_classes-CRYAB
Caption: a ‘pre-mrna’ (i.e., pre-splicing) reference transcriptome, derived from the O. aries NCBI genome assembly **4**  Supplementary Data 4-8

Genes (6): COL5A1, CD68, NOTCH3, LGALS9, FLT4, CKAP2L
Column: 42003_2023_5132_MOESM6_ESM.xlsx-S7_Final_classes-MYL4
Caption: a ‘pre-mrna’ (i.e., pre-splicing) reference transcriptome, derived from the O. aries NCBI genome assembly **4**  Supplementary Data 4-8

Genes (7): ITGAM, THBS1, LYVE1, CKAP2, CSPG4, SOX21, NDUFAB1
Column: 42003_2023_5132_MOESM6_ESM.xlsx-S7_Final_classes-HAND1
Caption: a ‘pre-mrna’ (i.e., pre-splicing) reference transcriptome, derived from the O. aries NCBI genome assembly **4**  Supplementary Data 4-8

Genes (5): AURKB, LOX, ETV2, MRAP, LAMP1
Column: 42003_2023_5132_MOESM6_ESM.xlsx-S7_Final_classes-BMP4
Caption: a ‘pre-mrna’ (i.e., pre-splicing) reference transcriptome, derived from the O. aries NCBI genome assembly **4**  Supplementary Data 4-8

Genes (5): BUB1, C1QC, CD14, TAL1, REEP6
Column: 42003_2023_5132_MOESM6_ESM.xlsx-S7_Final_classes-TBX3
Caption: a ‘pre-mrna’ (i.e., pre-splicing) reference transcriptome, derived from the O. aries NCBI genome assembly **4**  Supplementary Data 4-8

Paper: PMC10363152
